Source: Rummagene, which extracts columns of genes from supplementary tables. Genes are given as human symbols even where the study used another organism, and not in the table's order.

Genes (12): FST, ADIPOQ, UCP1, MYOG, PRDM16, MYOD1, IGF1, CIDEA, HPRT1, MSTN, WNT2, BMP5
Column: mmc1.docx-0-Gene

Genes (284): NXPH4, EDN2, COL12A1, SEMA3G, LAMA4, ADGRB1, FSTL3, APOE, PRB3, KERA, LCN8, CRISPLD1, PCOLCE, ITM2B, TNF, SLPI, GNRH2, NOTUM, TIMP1, NMI, PAPLN, RNPEP, PLTP, CD163, ADAMTS18, COL1A2, ADAM23, LTBP1, CFP, TFPI2, IL4R, FOLR2, GDF10, CTRB2, COMP, SFRP4, STC2, COL9A3, ADAMTSL3, PSG6, COCH, NRCAM, FCMR, ALCAM, WFIKKN2, SPP1, NELL1, TNFRSF1B, NPTX2, PSG8, LAD1, ADAMTS7, TNR, C4BPB, IL17B, AADACL2, RNASET2, CDSN, ACE, PCSK6, COL4A5, PRSS16, PSG1, TGFBI, QPCT, CHIT1, SCG5, MYOC, FST, COL5A1, LY6G5C, LEP, FGF2, CTSD, COL4A1, HTRA1, LOX, BTD, PON2, AVP, C17orf67, COL7A1, ENPP1, IGF1, FBN1, PAM, MTCL2, IFNK, LAMC1, LAMB2, AMN, CXCL17, SRPX, CXADR, PPIB, IFI35, TECTA, LY96, OLFM4, CALCB, COL16A1, FCGBP, FUCA2, TIMP3, SPATA20, LEFTY2, GHR, MUC4, MGAT4A, PTN, TREM2, ANGPTL2, CD55, SFRP1, SPINK13, WNT5A, RGMA, MMRN1, FGF10, LGI4, SFTPD, COL4A3, PRSS36, EMID1, SERPINE1, AGRN, EPDR1, CTHRC1, C15orf61, GDNF, MATN3, OSTN, FGF21, CXCL11, DKK1, PLAT, CPA4, PLA2G7, TNFSF10, ITIH5, PKDCC, ECM1, GDF7, CRTAC1, DNASE1L2, HLA-G, COL5A3, BMP4, NCAM1, SAA2, TUFT1, SCUBE2, NRG1, NID1, CSF2RA, IL6ST, IGFBP3, SPON1, ADM, ANXA2, CLEC18C, ZP1, CCL22, MMP24, B2M, SECTM1, AIMP1, THBS4, ADAMTS4, ANGPT1, TLL2, MXRA7, VEGFB, SNED1, ANKDD1A, FGF1, VWCE, MEGF6, TNFRSF18, TGFB2, EGFL7, CCL28, LBP, ERFE, GAS6, ADAMTS10, CHRDL1, OIT3, C1QB, ASPN, MMP2, F3, EMILIN2, SEMA3C, MSTN, CFB, PEBP4, COL24A1, RARRES2, NRP1, WFDC2, APOB, FCN2, AGER, CLCF1, HAPLN1, C1QTNF1, EFNA1, ANGPTL7, ITGBL1, DPP7, MMP17, CCDC126, LIPC, NDNF, CRISP2, DEFB1, DHRSX, CCL13, MAN2B2, GREM1, ART4, VEGFD, C1QTNF7, ADAMTS12, METRNL, LYG2, RSPO3, SCN1B, PTX3, CCN2, IGSF10, UCN, COL6A2, VASN, IL15RA, ELN, BPI, FLT4, LPL, HPSE, NTF4, TNFSF15, VWA1, OVCH2, CD40LG, CSF3, ADAMTS15, ERAP2, AOC3, FBLN5, BCHE, PDGFB, PSG3, GRN, THBS1, IL1R1, C2orf69, ABHD15, C1S, PDGFA, ADA2, HGFAC, WNT2, COL28A1, CPN2, ZBED3, LGALS3BP, APOL4, ENAM, ADAMTS2, LUM, INHBB, COL19A1, NUCB1, WNT16, CLU, DKK2, CPXM2, CBLN3, ADIPOQ, BMP5, FN1, CILP
Column: mmc1.docx-1-IMAT_vs_SQ_p_0_05

Genes (143): CCL8, ARTN, NUCB2, B2M, ADIPOQ, IGFBP7, IGFBP4, ANKDD1A, XCL1, C2, SOD3, PSG3, HAPLN3, LOX, CUTA, ACAN, PXDN, FCN1, PLA2G2A, HGF, PAPLN, C1S, COL14A1, C7, OLFML2B, ENPP1, CCN5, ADAMTSL1, PSG6, METTL24, CFI, TXNDC16, TFPI2, TCN2, TGFBI, PPBP, BPIFB4, TIMP1, LAMA4, BTD, LOXL2, NRCAM, LGALS1, CRISPLD2, PINLYP, CCL14, PROK1, NBL1, MSTN, IL17B, IL15, LY96, ADCYAP1, VEGFA, IL7, IL16, NPNT, COL11A1, CXCL5, FGF8, BLTP2, DHRSX, SFRP2, WNT11, FGF1, SLPI, C4A, PDCD1LG2, LUM, PRXL2A, MDK, SDC1, PGF, ADA2, SPARC, COL1A1, PLTP, ADAMTS12, IGLON5, S100A9, FGF7, COL4A2, HP, S100A13, IGF1, CPA3, COL21A1, HMCN2, GHR, SMPDL3A, AOC3, C5, VASH2, COL7A1, PSG8, RBP4, EMILIN1, DKK2, LEP, CFB, S100A12, FGFR2, PDGFRL, PCOLCE2, PROS1, INHBB, ECM2, LRG1, FAM20A, ANGPTL8, CNMD, TNFRSF18, EMC10, GLDN, FBLN1, GDF11, CSF3, PTK7, LIF, MGAT4A, GASK1A, ADAM23, SERPINB1, SSC4D, TUFT1, FSTL3, ABHD15, ADAMTS14, MMP16, VCAN, JAM3, SCN1B, HPR, CCL2, SCT, SERPINA1, MATN2, PSG11, HLA-E, PTPRS, VMO1, EBI3, IL6
Column: mmc1.docx-1-AH_DIA_vs_CTL

Genes (258): VWA7, LILRA5, CTSB, PSG5, PAMR1, PLOD3, NICOL1, NPY, PILRA, LIPF, SAA1, GZMB, HDGF, EMC10, ENPP2, TNFRSF25, WFIKKN1, SPINK5, SVBP, AMY2B, VWDE, GREM2, CSF1, AGT, LRP8, LAIR2, PRADC1, CXCL16, SCG2, LCN15, PRXL2A, PROS1, BLTP2, COL6A1, ADAMTS5, EFEMP1, FRZB, FCN3, ADAMTS20, CHRDL2, SDC1, MFAP2, ADAM12, AMH, PDCD1LG2, COL4A6, MMP21, FBLN7, MUC6, ANGPTL4, GFOD2, CDNF, CBLN1, CCBE1, BPIFB4, QSOX1, NECTIN1, IL1RAP, F13A1, HMGB2, CXCL10, HLA-E, RNASE7, CILP2, SPON2, CTRB1, TINAG, EMILIN3, OLFML2B, TF, SERPIND1, COL4A2, FGF17, ANGPTL8, ADAMTSL1, EDDM13, MAPT, COL6A3, GDF5, NOG, HTRA3, LDLRAD2, ERAP1, CD14, GAL, LUZP2, NTN4, DEFB132, APLN, MET, COL27A1, COL21A1, ATRN, IFNAR2, C1QA, ANXA1, PRSS23, WNT4, LAMB3, PCDH12, COL9A1, ITIH6, AZGP1, SMOC1, SRPX2, APOC1, SPESP1, FCN1, TIMP2, NCAN, MUC1, COL4A4, AKR1B10, TNXB, LYZ, EMILIN1, ITIH4, ART5, CPXM1, AEBP1, IMPG1, COL10A1, ADAMTS17, MMP12, APOO, FMOD, PLA2G2D, SERPING1, PTPRS, WIF1, SEMA3A, IL6R, SEMA3D, OTOGL, GNLY, PTK7, CGREF1, SPARC, SRGN, VEGFA, MDK, LOXL2, SCT, ZG16B, OLFM2, EGFR, WNT7B, APOL1, PLA2R1, CRLF1, IGFALS, FKRP, RBP4, SCGB3A1, ANGPTL1, CNDP1, VASH1, POSTN, COLQ, CTF1, LAMC2, LGALS3, CX3CL1, BMP1, TULP2, COL18A1, CCDC80, FSTL1, MMP19, CETP, NHLRC3, PDGFC, MZB1, COL1A1, GDF1, ADAMTS13, MMP9, BMPER, C16orf89, RSPO1, PXDN, CD44, PCOLCE2, ISG15, OAF, NXPE3, NRP2, C3, HSPG2, ADAMTSL4, FTCDNL1, C1QTNF6, LTBP3, C2, ADGRG1, IL10, LGALS9, VEGFC, DIPK2A, FBLN2, PSG11, NPC2, CRISP3, FCER2, KAZALD1, TGFBR3, TRH, DPP4, B3GAT1, ENDOD1, NMB, MYDGF, THBS2, OXT, CLEC18B, COL15A1, CHL1, TNFRSF1A, CRB1, NRG2, CCL24, PSG7, EGFL6, LYG1, MPEG1, FCGR3A, DMKN, SLIT3, CD40, AOAH, THEM6, CCL19, DPT, VIT, COL3A1, ADAMTS19, TNN, COL5A2, ACP3, ADAM9, CLEC3B, FOLR1, TGFB3, IL17RA, PNLIPRP3, GPLD1, SOD3, LY86, CPB1, ERBB3, CPA2, LAMA5, CXCL9, C1QC, C1RL, CFD, TNC, RNLS
Column: mmc1.docx-1-PMID_1

Genes (120): COL8A1, ADAM28, ANXA2, PSG2, C4B, PROK2, C1RL, SCRG1, C1orf54, DKK3, BGN, ACP3, ADGRE3, KERA, INHBA, LUZP2, UCN, C3, TIMP4, PF4, ST6GAL1, ISM1, PI15, PLA2G2C, GZMH, CXCL17, EMILIN3, PTX3, COL10A1, CCL4L2, TPSB2, IGIP, PTX4, PON1, MMRN1, EMID1, MANF, CCN4, CXADR, APP, PSG5, COL1A2, OLFM1, CYTL1, HLA-G, HHIPL2, PSG7, SORL1, COLEC11, KRT10, CCL16, EYS, CFH, COL18A1, PRSS23, BTBD17, VEGFB, SCPEP1, IL1RAP, SCG2, PCSK9, SEMA3B, SFRP4, CCDC134, LPL, TWSG1, MMP25, ORM2, NHLRC3, PTGDS, PEBP4, CPXM2, MMP11, PODNL1, PCOLCE, ZG16B, FGF2, OLFML3, VSTM2L, EDIL3, RNASE4, SRPX2, CHSY1, PRAP1, HMSD, LILRA5, S100A8, DIPK2A, GAS6, MATN3, NPTX2, SMPDL3B, LRRC17, UTS2B, FCGR3B, TFPI, FOLR1, IL15RA, FAS, THSD4, PSG1, MEP1B, CLEC11A, C15orf61, IGFBP5, MZB1, GREM1, TGFB3, SEMA3G, ENTPD5, APOL1, COL4A1, SMOC2, RARRES2, LCN6, LY86, GDF1, COL4A6, SERPING1, WNT8B
Column: mmc1.docx-1-Unnamed_9

Paper: PMC12617770
